Paper: PMC6101942 (part 3 of 4)
Gene lists read by software from the paper's tables and supplementary files (Rummagene). Names were converted to human gene symbols, whatever the organism studied; row order is not kept.

Column: elife-35786-supp1.xlsx-log2FC_1-GENE_NAME
Caption: significantly (padj <0.05; Fold Change ≥ 2) up- and down-regulated compared to hPSCs respectively (**Supplementary file 1**)  Significantly up- and downregulated transcripts, GO enrichment and TF signatures from RNAseq analysis
Genes (1566): A2M, A4GALT, ABCA5, ABCA9, ABCB1, ABCB4, ABCC6, ABCD2, ABCG1, ABCG2, ABHD14A, ABHD3, ABLIM1, ACAN, ACKR3, ACOT12, ACP3, ACSL6, ACTA1, ACTA2, ACTC1, ACTG2, ADAM12, ADAMTS15, ADAMTS17, ADAMTS9, ADCK5, ADCY6, ADGRE5, ADGRG1, ADGRG6, ADGRL3, ADGRL4, ADGRV1, ADRA2C, ADRB1, AFAP1L2, AFF2, AFF3, AGFG2, AGR2, AGRN, AHDC1, AHNAK, AHNAK2, AJAP1, AK3, AK8, AKAIN1, AKAP19, AKAP6, ALDH1A2, ALK, ALOXE3, ALPK2, ALX3, ALX4, AMDHD1, AMER2, AMHR2, AMOT, AMOTL1, AMOTL2, ANGPT2, ANGPTL1, ANKRD1, ANKRD53, ANKRD65, ANKRD66, ANO3, ANTXR2, ANXA1, ANXA2, AOC3, APC2, APCDD1, APLNR, APOLD1, ARHGAP10, ARHGAP24, ARHGAP29, ARHGAP36, ARHGAP6, ARHGDIB, ARHGEF17, ARHGEF28, ARHGEF37, ARID3A, ARID5B, ARL4C, ARL4D, ARL9, ARMC3, ARMH1, ARNT2, ARRDC3, ARRDC4, ARSD, ARSI, ARSL, ASIC2, ASXL1, ASXL3, ATF3, ATOH8, ATP6V1B1, ATP8B4, ATRNL1, ATXN1, AXIN2, AZIN2, B3GNT5, B3GNT8, B4GALNT1, BAALC, BAAT, BACH2, BAHCC1, BARX2, BBS5, BCAN, BCL2, BCL2L11, BCORL1, BDKRB2, BEND6, BGN, BICC1, BLACAT1, BMI1, BMP1, BMP2, BMP4, BMP5, BMP6, BMP7, BMPR1B, BNC1, BNIP3, BORCS7, BRINP3, BTG2, C10orf71, C11orf87, C1QL3, C1QL4, C1orf105, C1orf53, C22orf23, C2CD2L, C2orf72, C2orf92, C3orf52, C3orf80, C6orf118, C6orf52, C7, C7orf57, C8orf48, CA10, CA4, CA8, CACHD1, CACNA1E, CACNA1I, CACNB3, CACNG4, CADM1, CAMK2A, CAPS2, CASP7, CASQ1, CBLN2, CBX4, CBX8, CCDC148, CCDC167, CCDC169, CCDC170, CCDC184, CCDC3, CCDC33, CCDC57, CCDC60, CCDC80, CCDC85A, CCDC92, CCL2, CCL26, CCN4, CCNA1, CCSAP, CD151, CD226, CD302, CD36, CD37, CD4, CD44, CD5, CD82, CDC42EP1, CDC42EP4, CDH10, CDH11, CDH12, CDH13, CDH2, CDH20, CDH24, CDH4, CDH6, CDH7, CDH8, CDK5R2, CDK6, CDKL2, CDKN1A, CDKN1B, CDKN2B, CDX1, CDX2, CEACAM19, CEACAM21, CELSR1, CEMIP, CEMIP2, CEP112, CEP19, CERCAM, CERKL, CES1, CFAP107, CFAP144, CFAP221, CFAP276, CFAP43, CFAP45, CFAP57, CFAP61, CFAP77, CFAP90, CFAP92, CFAP96, CFC1, CHI3L1, CHL1, CHMP3, CHRD, CHRNA3, CHRNA7, CHRND, CIBAR1, CIBAR2, CIMAP1B, CIMAP3, CISH, CITED1, CKAP4, CKB, CKMT2, CLCA2, CLCN5, CLEC10A, CLEC11A, CLEC1A, CLEC4E, CLIP4, CLSTN2, CLVS2, CLXN, CMKLR1, CNKSR3, CNN1, CNR1, CNTFR, CNTN4, CNTN6, COL11A1, COL12A1, COL13A1, COL14A1, COL1A1, COL1A2, COL27A1, COL28A1, COL2A1, COL3A1, COL4A1, COL4A2, COL5A1, COL5A3, COL6A3, COL9A2, COLEC12, COLGALT2, COMMD3, COTL1, CPA1, CPA2, CPA4, CPAMD8, CPE, CPEB2, CPLANE1, CPS1, CPXM1, CRABP2, CRB1, CRB2, CRHR1, CRLF1, CRPPA, CRTAC1, CRTAM, CRYM, CSF1, CSF3R, CSGALNACT1, CSMD3, CSRNP3, CST2, CST3, CTDSPL, CTF1, CTHRC1, CTSB, CTSK, CTSO, CTSS, CUBN, CUEDC1, CXCL14, CXCR4, CYP1B1, CYP26A1, CYP27B1, CYP2D7, CYS1, CYYR1, DAAM2, DACH1, DACT1, DACT3, DCDC1, DCDC2, DCHS1, DCLK2, DDAH2, DDHD2, DDIT4, DDN, DDR2, DENND6B, DEPP1, DES, DIO2, DIO3, DIRAS2, DIRAS3, DISC1, DKK1, DKK2, DLC1, DLL1, DLL3, DLX1, DLX3, DLX4, DMD, DMPK, DMRT2, DMTN, DMXL2, DNAH12, DNAH5, DNAH6, DNAH7, DNAH9, DNAI1, DNAI3, DNAI4, DNAJB13, DNAJC15, DNM3, DOC2B, DOCK11, DOCK8, DOK6, DPF3, DPYD, DPYSL4, DPYSL5, DRAM1, DRC1, DRC7, DSC3, DSG4, DSP, DUOX1, DUSP15, DUSP26, DUSP4, DUSP8, DYNC1I1, DYRK3, EBF2, EBF4, ECEL1, ECM1, ECRG4, EDAR, EDARADD, EDN1, EDN3, EFCC1, EFEMP1, EFEMP2, EFHD1, EFNA1, EFNA3, EFNA4, EFNB2, EGFLAM, EGR1, EGR2, EGR3, ELFN1, ELL2, ELOVL2, EMID1, EMILIN1, EN1, EN2, ENC1, ENKUR, ENPP2, EOGT, EOMES, EPB41, EPHA2, EPHA4, EPHA5, EPHA7, EPHB3, EPOP, EPS8, EPS8L2, ERICH2, ERICH3, ERMN, EVA1A, EVA1B, EVX1, EXOC3L2, EYA4, F10, F13A1, F2RL1, F2RL2, FAIM2, FAM107A, FAM110D, FAM13B, FAM13C, FAM151B, FAM161B, FAM163A, FAM167A, FAM178B, FAM219A, FAM222A, FAM47E, FAM53B, FAM78B, FAM81A, FAM81B, FAM89A, FANK1, FAS, FAT2, FBLN1, FBLN7, FBN1, FBN2, FBN3, FBRS, FBXL14, FCGR2A, FCGR2C, FCHSD2, FCRLB, FGF1, FGF10, FGF17, FGF19, FGF3, FGF4, FGF8, FGF9, FGFBP1, FGFRL1, FGL1, FIBCD1, FIGNL2, FILIP1L, FKBP7, FKBP9, FLRT2, FLRT3, FMN1, FMOD, FN1, FNDC5, FOS, FOSL2, FOXA1, FOXB1, FOXC1, FOXC2, FOXD1, FOXF1, FOXF2, FOXL1, FOXS1, FREM1, FRMD4B, FRMD6, FRMD7, FRMPD2, FRRS1L, FRZB, FSCN1, FYB2, FZD1, FZD10, FZD9, GAB2, GABBR2, GABRA2, GABRA4, GABRB2, GABRG3, GAD1, GADD45A, GAL3ST4, GALNT10, GALNT5, GAP43, GASK1B, GCAT, GCNT1, GCNT4, GCSAM, GDF10, GDF15, GDNF, GFRA3, GGH, GIP, GIPR, GJA3, GLIPR1, GLIPR2, GLIS1, GLIS3, GLRB, GLUL, GMNC, GMPR, GNAI1, GNG11, GPC3, GPCPD1, GPR137B, GPR149, GPR153, GPR155, GPR161, GPR162, GPR50, GPR55, GPR85, GRAP2, GREB1, GREB1L, GREM1, GRHL3, GRIA1, GRIA2, GRIA3, GRID1, GRIN2A, GRIN3A, GRIP2, GRK5, GSDME, GSN, GSTM3, GSX1, GUCY1A1, GUCY1A2, GUCY1B1, GXYLT2, GYPC, H1-0, H6PD, HAPLN1, HAS2, HCK, HDC, HECW2, HEG1, HES2, HES4, HES6, HES7, HEY1, HEYL, HGFAC, HGSNAT, HHAT, HHIP, HHIPL2, HIP1R, HIPK2, HIVEP2, HIVEP3, HMCN1, HOMER3, HOPX, HOXA1, HOXA13, HOXA2, HOXA3, HOXA4, HOXA5, HOXA6, HOXA7, HOXA9, HOXB1, HOXB2, HOXB3, HOXB4, HOXB5, HOXB6, HOXB7, HOXB8, HOXB9, HOXC4, HOXC5, HOXC6, HOXC8, HOXC9, HOXD1, HOXD3, HOXD4, HOXD8, HOXD9, HPX, HR, HS3ST1, HSD11B1L, HSPA6, HTR1D, HUNK, HYDIN, ICA1L, ICAM1, ICAM5, ID1, ID4, IDH2, IDNK, IER5L, IFFO2, IFI16, IFI27, IFI27L2, IFI44, IFI44L, IFI6, IGDCC3, IGF2, IGFBP1, IGFBP3, IGFBP7, IGFN1, IGIP, IGSF11, IKZF2, IL13RA1, IL13RA2, IL17B, IL17RD, IL1R1, IL1RAPL1, IL23A, IL5RA, IL6R, ILDR2, IMPG1, INA, INPP4B, INSRR, IP6K3, IQCH, IQCN, IRF8, IRS4, IRX3, IRX5, ISLR, ISM1, ITGA5, ITGA8, ITGB2, ITGB8, ITM2A, ITPKB, ITPR1, ITPRID2, ITPRIPL2, JCAD, JHY, JPH2, JUNB, KANK4, KAT2B, KAT6A, KAZALD1, KCNA2, KCNB2, KCNC1, KCNH1, KCNH2, KCNH5, KCNH7, KCNJ14, KCNJ3, KCNJ4, KCNJ5, KCNJ8, KCNK10, KCNMB1, KCNQ5, KCP, KCTD11, KDM6B, KHDRBS3, KIAA1549L, KIAA1755, KIAA2012, KIF26B, KIFAP3, KIFC2, KIRREL3, KISS1R, KIT, KITLG, KLF14, KLHDC1, KLHL41, KMT5A, KREMEN1, KRT5, KRT71, KRT74, LAG3, LAMA1, LAMB1, LAYN, LBX1, LEF1, LEMD1, LFNG, LGALS1, LGALS8, LGI1, LGI4, LGR5, LHX9, LIMCH1, LIMS2, LINGO2, LIPG, LIX1, LMF1, LMO2, LMX1A, LMX1B, LNPEP, LNPK, LOXL3, LOXL4, LPAR1, LPAR5, LPAR6, LPCAT2, LPIN1, LRATD2, LRFN5, LRMDA, LRP2, LRRC10B, LRRC18, LRRC23, LRRC4, LRRC4C, LRRC66, LRRC73, LRRC8C, LRRC9, LRRIQ1, LRRN4, LUM, LURAP1L, LY6G6D, LYPD1, LYPD6, LYPD6B, LYST, MACROD2, MACROH2A2, MAFA, MAK, MALT1, MAML3, MAN1A1, MAP1B, MAP2, MAP3K6, MAP3K8, MAPK11, MAPK12, MAPK15, MAPK4, MAT1A, MATCAP2, MATN3, MBNL2, MC1R, MCAM, MCOLN3, MDGA1, MDK, MEF2C, MEGF9, MEIS1, MEIS2, MEIS3, MEOX1, MEST, METRN, METRNL, MGST2, MICAL1, MICAL2, MIDEAS, MIXL1, MLLT3, MLLT6, MME, MMP11, MMP2, MNX1, MOK, MORN5, MPIG6B, MPL, MRC1, MRC2, MROH8, MS4A6A, MSC, MSGN1, MSRB3, MSX1, MSX2, MT1E, MT1F, MT1X, MT2A, MTCL2, MTSS1, MUC19, MXRA5, MYBPH, MYH15, MYH7B, MYL4, MYL9, MYLK2, MYO16, MYO1F, MYO3B, MYOCD, MYOF, MYZAP, NAALAD2, NAB2, NANOS1, NANOS3, NAV3, NBL1, NBPF10, NBPF14, NBPF15, NBPF20, NBPF26, NBPF8, NBPF9, NCALD, NCAN, NCKAP5, NCOA6, NCR3LG1, NDNF, NDP, NDRG1, NDST3, NEBL, NECTIN4, NEDD9, NEFH, NEFL, NEFM, NELL2, NEURL1, NEURL1B, NFAM1, NID1, NID2, NIN, NIPA1, NIPAL4, NKAIN2, NKAIN4, NKD1, NKX1-2, NKX3-1, NKX6-1, NLRP1, NME5, NME9, NOG, NOL3, NOTCH2, NOTO, NOTUM, NPAS4, NPC1L1, NPHS2, NPNT, NPPA, NPPB, NPTX2, NR0B1, NR2F1, NR2F2, NR5A2, NRCAM, NRG1, NRGN, NRN1, NRP1, NRXN3, NSG1, NTN1, NTN3, NTRK1, NTRK2, NUDT18, NUTM2D, NXPH2, OAF, OAS2, ODAD4, ODC1, ODF2, OLFM3, ONECUT2, OPRL1, OSBPL6, OSCP1, OSR1, OVCH2, OVGP1, P2RX6, P4HA1, PACRG, PAG1, PALLD, PALM, PAPPA, PAPPA2, PAQR8, PAQR9, PARM1, PAX2, PAX3, PAX5, PAX8, PBK, PCBP4, PCDH10, PCDH17, PCDH19, PCDH7, PCDH9, PCDHGB6, PCDHGB7, PCDHGC3, PCDHGC4, PCSK1, PCSK2, PCSK5, PCSK6, PCSK9, PDE10A, PDE11A, PDE3B, PDE4D, PDGFC, PDGFRA, PDGFRB, PDLIM3, PDLIM4, PDLIM5, PDYN, PEAR1, PENK, PGCKA1, PGF, PGM1, PGM5, PHACTR3, PHC2, PHLDA2, PHLDA3, PHLDB2, PHYHIPL, PIK3R1, PIK3R3, PITPNM1, PKD2L1, PKNOX2, PLA2G12B, PLA2G2C, PLAC1, PLAGL1, PLCB1, PLCE1, PLCXD3, PLEKHG1, PLEKHG3, PLK2, PLXNA2, PLXNA3, PMP22, PNMA2, POPDC1, POU3F2, POU3F3, POU6F2, PPIL6, PPP1R14C, PPP1R16A, PPP1R3C, PRADC1, PRAM1, PRDM1, PRDM8, PRELP, PREX1, PRF1, PRICKLE1, PRICKLE2, PRKCE, PRKG1, PRL, PRMT8, PROK1, PROS1, PROX1, PRPH, PRR14, PRR16, PRR18, PRR5L, PRRT4, PRRX1, PRRX2, PRSS12, PRSS56, PRTFDC1, PRTG, PSD2, PSD3, PSTPIP1, PSTPIP2, PTCH1, PTCH2, PTCHD4, PTGDR2, PTGER4, PTH1R, PTK7, PTPDC1, PTPN14, PTPRB, PTPRO, PTPRR, PTX3, PURA, PWWP3B, PYGL, PYGO1, QRFPR, RAB26, RAB27B, RAB32, RAB36, RAB7B, RADX, RAI1, RALGDS, RASD1, RASGEF1B, RBFOX1, RBM20, RBMS3, RBP1, RBP4, RCSD1, RD3, REEP1, REEP4, REG1A, RELL1, RELN, REV3L, RFTN1, RGMA, RGS20, RGS4, RGS8, RHBDF1, RHBDL1, RHOB, RHOC, RHOJ, RHOU, RILPL1, RIMBP2, RIN2, RIPOR1, RIPPLY3, RNASE1, RNASE6, RNF122, RNF152, RNF180, RNF217, RNF224, RNF24, RNF43, ROCK2, ROR2, RORA, RPE65, RPH3A, RPRM, RRAD, RSPH1, RSPH14, RSPH4A, RSPO3, RTL4, RTL8B, RTN1, RTN4RL1, RUBCNL, RUNDC3B, RUNX2, RUNX3, RUSC2, RXRG, S1PR1, S1PR3, SALL1, SALL3, SAMD3, SAMD5, SAT1, SATB2, SAXO4, SCARA3, SCART1, SCD5, SCGN, SCML1, SCN1A, SCN2B, SCN3A, SCN4B, SCN7A, SCRG1, SCUBE3, SDR16C5, SEC31B, SELPLG, SEMA3B, SEMA3C, SEMA3D, SEMA3E, SEMA7A, SENP7, SEPTIN4, SERINC5, SERPINB2, SERPINB7, SERPINB8, SERPINE2, SERTAD2, SETD7, SEZ6L, SFN, SGCG, SGMS2, SH3KBP1, SH3RF3, SH3TC2, SHANK1, SHANK3, SHB, SHC2, SHH, SHISA6, SHOX2, SIAH2, SIDT2, SIK1, SIM2, SIRPA, SIX1, SKAP1, SKAP2, SLC16A10, SLC16A2, SLC16A3, SLC16A4, SLC18A1, SLC18A3, SLC1A2, SLC24A2, SLC25A48, SLC2A1, SLC2A5, SLC30A2, SLC30A4, SLC30A8, SLC32A1, SLC34A3, SLC38A3, SLC39A8, SLC40A1, SLC47A1, SLC6A1, SLC6A16, SLC6A17, SLC6A2, SLC6A7, SLC7A11, SLC8A1, SLC8A2, SLC8A3, SLCO2A1, SLCO4C1, SLIT1, SLIT2, SLIT3, SLITRK6, SMAD3, SMAD6, SMARCD3, SMIM29, SMIM3, SMOC1, SMOC2, SMPD1, SMPD3, SMTN, SMYD2, SNAI1, SNAI2, SNAP25, SNAP91, SOAT1, SORCS2, SOX18, SOX5, SOX6, SOX8, SOX9, SP5, SP6, SP7, SP8, SP9, SPA17, SPACA9, SPAG1, SPAG17, SPAG6, SPART, SPATA17, SPATA18, SPEF2, SPHK1, SPMAP2L, SPMIP6, SPOCK2, SPOCK3, SPON1, SPON2, SPRED2, SPSB1, SPTB, SPX, SRARP, SRCIN1, SRPX, SRPX2, SRR, SSBP2, SSTR2, ST3GAL1, ST6GAL2, ST6GALNAC5, ST8SIA2, ST8SIA3, ST8SIA4, ST8SIA6, STARD8, STAT4, STIM1, STK40, STMN2, STMN4, STRA6, STUM, STX3, STXBP6, SULF1, SULT1C2, SUN2, SUSD5, SVEP1, SYCP2L, SYNE1, SYNE3, SYNPO2L, SYTL1, SYTL3, SYTL4, SYTL5, TAC1, TAFA1, TAFA2, TAGLN, TAGLN3, TANC1, TANC2, TBC1D9, TBX15, TBX3, TBX6, TBXAS1, TBXT, TCEA3, TCERG1L, TCF7, TCTN1, TCTN2, TDO2, TEAD3, TEF, TEKT1, TEKT2, TENM1, TENM2, TENM4, TENT5C, TET2, TFAP2B, TFEC, TFF3, TG, TGFA, TGFB2, TGFBI, TGFBR3, THBD, THBS1, THSD1, THSD4, TIAM1, TIFA, TIMP3, TIPARP, TIPE3, TLE3, TLL2, TLN2, TLX1, TMC6, TMEM100, TMEM121, TMEM132C, TMEM154, TMEM169, TMEM196, TMEM200B, TMEM231, TMEM255A, TMEM54, TMEM62, TMEM74B, TMEM88, TMEM98, TMOD2, TMPRSS11E, TMPRSS15, TMPRSS5, TMTC2, TMX4, TNC, TNFAIP2, TNFAIP3, TNFRSF11B, TNFRSF13C, TNFRSF19, TNFRSF1B, TNFRSF9, TNFSF9, TNNC1, TNNT3, TNRC18, TNS1, TNS4, TOGARAM2, TP53INP2, TPPP3, TRABD2A, TRABD2B, TRH, TRHDE, TRIM36, TRIM9, TRMT9B, TRPA1, TRPC3, TRPC5, TRPS1, TRPV2, TSHZ1, TSHZ2, TSPAN8, TSPAN9, TSPOAP1, TTC29, TTC3, TTC39B, TTLL3, TTLL7, TTLL9, TUBA1A, TUBB2A, TUBB2B, TUBB3, TWIST1, TWSG1, TXNIP, UBASH3B, UBE2QL1, UBE2U, UCN2, ULBP1, ULK2, UNC5C, URAD, UTS2B, VAMP5, VAMP8, VAX2, VIM, VPS37B, VSTM2B, VSTM2L, VWA2, VWA3A, VWA3B, VWCE, WDR31, WIF1, WLS, WNK4, WNT11, WNT2B, WNT3, WNT3A, WNT4, WNT5A, WNT5B, WNT6, WNT8A, WNT9A, XIRP1, XIRP2, XKR4, XKR5, YAF2, ZAP70, ZBED6, ZBTB10, ZBTB16, ZBTB38, ZBTB42, ZBTB7C, ZC3H12C, ZCCHC12, ZCCHC24, ZDHHC18, ZEB2, ZFHX3, ZFP30, ZFPM2, ZHX1, ZIC1, ZIC3, ZIC4, ZMYND10, ZNF132, ZNF25, ZNF385A, ZNF385C, ZNF436, ZNF441, ZNF446, ZNF474, ZNF503, ZNF516, ZNF528, ZNF540, ZNF584, ZNF683, ZNF703, ZNF704, ZNF793, ZNF804A, ZNF831, ZNF862, ZNF880, ZNRF3, ZYG11A

Column: elife-35786-supp1.xlsx-log2FC_-1-GENE_NAME
Genes (1473): A2ML1, ABCA1, ABCC3, ABHD12B, ABHD4, ABLIM2, ABTB2, ABTB3, ACAD8, ACAP1, ACBD4, ACE, ACO1, ACOXL, ACSBG1, ACTL6B, ACTL8, ACTN2, ACTN3, ACTRT3, ADA, ADAD2, ADAM28, ADAMTS14, ADAMTS4, ADAMTS5, ADAMTS8, ADAMTSL4, ADARB2, ADCY9, ADCYAP1R1, ADD2, ADGRA2, ADGRD1, ADGRD2, ADGRF3, ADGRF5, ADGRG2, ADGRG5, ADM, ADM2, ADPRH, ADRA1D, AFP, AGMAT, AGPAT2, AHSG, AHSP, AIF1, AIFM2, AK4, AK5, AKAP7, AKNA, AKR1C3, ALCAM, ALDH1A1, ALKBH2, ALOX12, ALOX15, ALS2CL, AMT, ANGPT1, ANGPT4, ANGPTL4, ANK1, ANKRD24, ANKRD33B, ANO5, ANO9, ANOS1, ANXA11, ANXA9, AP1M2, AP1S3, AP5B1, APCDD1L, APELA, APLN, APOBEC3B, APOBEC3D, APOL2, APOL6, AQP5, ARAP2, ARAP3, ARC, ARFGEF3, ARHGAP18, ARHGAP22, ARHGAP30, ARHGAP4, ARHGAP40, ARHGAP8, ARHGAP9, ARHGEF16, ARHGEF35, ARHGEF4, ARHGEF5, ARL11, ARSJ, ARTN, ASNS, ASPHD1, ASPHD2, ATL3, ATOH7, ATP12A, ATP1A3, ATP1B2, ATP2A3, ATP2B2, ATP4A, ATP6V0A4, ATP8A1, ATP8A2, ATXN7L1, AUH, AURKC, AVPR2, B3GALT1, B3GALT5, B3GAT2, B3GNT3, B3GNT7, BATF2, BCL11A, BCL11B, BCL2L14, BCL6B, BCO1, BDNF, BEND4, BEST2, BEST4, BEX2, BHLHA15, BICDL1, BICDL2, BNC2, BRINP1, BRSK2, BSND, BSPRY, BST2, BTBD17, BTN3A1, C11orf86, C13orf42, C16orf54, C16orf89, C19orf84, C1GALT1, C1QL2, C1R, C1S, C1orf115, C1orf116, C1orf210, C22orf15, C2CD2, C2orf15, C2orf80, C3, C5AR2, C5orf58, C6orf132, C6orf141, CA11, CA7, CA9, CACNA1B, CACNA1S, CACNA2D2, CACNA2D3, CACNG5, CACNG8, CADM2, CADPS2, CALB1, CALCRL, CALHM1, CALN1, CAMKK1, CAMSAP3, CAPN11, CAPN12, CAPN13, CAPN6, CAPRIN2, CARD11, CARMIL1, CARMIL2, CARMIL3, CASP10, CASP4, CAV1, CBLC, CBR1, CBX7, CCBE1, CCDC110, CCDC172, CCDC177, CCDC63, CCDC69, CCDC88B, CCDC92B, CCKBR, CD164L2, CD177, CD19, CD1C, CD200, CD22, CD24, CD2AP, CD3D, CD40, CD48, CD53, CD72, CD79A, CD9, CDA, CDC42EP2, CDC42EP3, CDC50B, CDCA7L, CDCP1, CDH1, CDH3, CDH5, CDH9, CDHR3, CDS1, CDYL, CEACAM1, CEBPB, CEBPZOS, CELF2, CELF5, CERS4, CFAP95, CFP, CFTR, CGN, CGREF1, CHAC1, CHDH, CHGA, CHODL, CHRDL1, CHRNA4, CHRNA9, CHRNB2, CHRNB4, CHST13, CHST4, CHST7, CHST8, CHST9, CITED4, CKMT1A, CKMT1B, CLCN1, CLDN1, CLDN10, CLDN3, CLDN6, CLDN7, CLDN9, CLEC14A, CLEC4D, CLGN, CLYBL, CMKLR2, CNKSR1, CNMD, CNTN1, CNTN2, COBL, COBLL1, COL21A1, COL24A1, COL26A1, COL8A2, COL9A1, COMTD1, CORO2B, COX6B2, CP, CPNE9, CPT1A, CPXM2, CPZ, CR2, CRACR2A, CRB3, CREB3L3, CRIP3, CRIPTO, CRIPTO3, CRISPLD2, CRYBA4, CRYBB1, CSDC2, CSMD2, CTCFL, CTSC, CTSH, CTTNBP2, CUZD1, CXCL12, CXCL3, CXCL5, CXCL6, CYB5A, CYP2A13, CYP2A6, CYP2B6, CYP2J2, CYP2S1, CYP4X1, DAZL, DBNDD1, DBNDD2, DBP, DCAF12L1, DCLK3, DDIT4L, DDR1, DDX25, DEF6, DENND1C, DGAT2, DGKB, DGKK, DHX58, DIAPH2, DLEU7, DLGAP1, DLGAP2, DMKN, DMP1, DMRT1, DNAJC6, DNASE2, DNMT3B, DOC2A, DOCK2, DOK2, DOK5, DPP6, DPPA2, DPPA3, DPPA4, DRAXIN, DSCAM, DTX3L, DUSP16, DUSP2, DUSP9, EAF2, ECHDC2, ECHDC3, EEF1A2, EGLN3, EHBP1, EIF2AK2, ELAVL2, ELF3, ELFN2, ELOVL7, EMB, EME2, EML5, EMX1, ENG, ENHO, ENO2, ENPP1, ENPP5, ENTPD2, ENTREP1, EPB41L4B, EPCAM, EPHA1, EPHA8, EPHX3, EPPK1, ERBB2, ERG, ERICH5, ERRFI1, ERVH48-1, ERVMER34-1, ERVV-1, ERVV-2, ESRP1, ESRP2, ESRRB, ESYT3, ETNK2, ETNPPL, ETS1, ETS2, ETV1, ETV3L, ETV6, EVA1C, EYA2, EZR, F11, F11R, F7, FAAH, FABP6, FAM110C, FAM111A, FAM124A, FAM124B, FAM131B, FAM162A, FAM174B, FAM184A, FAM20A, FAM20C, FAM3B, FAM78A, FAR2, FAT3, FATE1, FBP1, FBXL22, FBXO2, FBXO40, FCGBP, FCGRT, FCHO1, FCRL5, FERMT1, FEZ1, FGD3, FGD5, FGF16, FGF2, FGF21, FGF23, FGFBP3, FGFR2, FGFR3, FHDC1, FHIP1A, FIMP1, FLI1, FLT1, FLVCR1, FMNL1, FOXA3, FOXD3, FOXN3, FOXO1, FOXO6, FOXP4, FPR2, FRAT2, FRMD5, FSTL4, FUOM, FUT1, FUT2, FUT9, FZD5, FZD7, FZD8, GABRA5, GABRB3, GABRD, GABRE, GABRG2, GABRP, GABRQ, GAL, GAL3ST3, GALNT12, GALNT14, GALNT17, GALNT6, GALNT7, GALR1, GARIN5A, GBGT1, GCA, GCK, GCNT2, GDF3, GDPD2, GET4, GFAP, GFPT2, GFY, GGT1, GHRHR, GIPC2, GJA4, GJB2, GJB3, GKAP1, GLB1L3, GLCCI1, GLDC, GLIPR1L1, GLP1R, GLT1D1, GNA14, GNA15, GNAO1, GNG4, GOLGA6A, GOLGA6B, GOLGA6D, GOLT1A, GPC4, GPM6A, GPM6B, GPNMB, GPR160, GPR176, GPR26, GPR39, GPRC5B, GPRIN2, GPRIN3, GRAMD2B, GRB7, GRHL1, GRHL2, GRIA4, GRID2, GRIK2, GRIK3, GRIK4, GRIN2B, GRM4, GRPR, GRTP1, GSDMD, GSG1, GSG1L, GSTO2, GSTT2B, GTSF1, GUCA1A, GULP1, H2AC6, H3C8, HAPLN3, HCLS1, HDAC9, HECW1, HERC5, HERC6, HESX1, HHLA1, HID1, HK1, HLA-DOA, HLA-DPA1, HLA-DPB1, HLA-DRA, HLA-F, HLA-G, HMCN2, HMGN5, HMOX1, HMSD, HMX2, HMX3, HNF4G, HOOK1, HOOK2, HPDL, HPGD, HPN, HPS3, HRH2, HRH3, HS3ST2, HS3ST4, HS3ST5, HS6ST1, HS6ST3, HSD11B2, HSD17B6, HSH2D, HSPA12B, HSPB8, HTATIP2, HTR1A, HTR2C, HTR3A, HTR7, HTRA4, ICA1, ICAM3, ID2, IDO1, IFIT1, IFITM1, IFITM2, IFNLR1, IGFBP6, IGFBPL1, IGSF21, IGSF5, IGSF8, IKZF1, IKZF3, IL17RC, IL17RE, IL1A, IL20RA, IL34, ILDR1, INHBA, INHBC, INHBE, IPCEF1, IQSEC2, IQSEC3, IRF2, IRF2BPL, IRF6, IRX2, IRX4, ITGA2, ITGA3, ITGA6, ITGB4, ITIH5, ITLN2, ITPK1, ITPR2, ITPR3, ITSN2, JADE1, JADE2, JAKMIP1, JAKMIP3, JARID2, JPH1, JPH3, JPH4, KAT7, KCNC3, KCND2, KCNG3, KCNH6, KCNJ11, KCNK1, KCNK12, KCNK5, KCNK6, KCNN2, KCNQ4, KCNS1, KCTD8, KDF1, KDM6A, KDR, KEL, KHDRBS2, KHK, KIAA0040, KIF12, KIF1A, KIF21A, KIF21B, KIF26A, KIF5A, KIZ, KLHDC7A, KLHL24, KLHL36, KLHL4, KLHL7, KLK1, KLK10, KLK13, KLK5, KLK7, KLKB1, KLRG2, KNDC1, KRT7, KRTAP13-4, KRTCAP3, KSR2, L1TD1, LACTB, LAD1, LAMA4, LAMC3, LARGE2, LARP7, LBH, LCK, LCN12, LCP1, LDHD, LDLRAD4, LEFTY1, LEFTY2, LGALS3BP, LGALSL, LHFPL4, LHX5, LHX8, LLGL2, LMCD1, LMO3, LMO7, LOXHD1, LPL, LPO, LRAT, LRGUK, LRRC15, LRRC2, LRRC3B, LRRC61, LRRK1, LRRN1, LRRN2, LRRTM4, LTB, LTBR, LZTS1, MACC1, MAF, MAG, MAGEA4, MAGI2, MAL2, MAMSTR, MAN1C1, MAP7, MAPK13, MARCHF3, MARK1, MARVELD2, MARVELD3, MATK, MATN2, MB21D2, MBOAT1, MBP, MCF2, MCHR1, MCRIP2, MCTP2, ME3, MEDAG, MEGF10, MEIOC, MESP2, METTL26, MFGE8, MFNG, MFSD2A, MFSD6, MGAT4C, MGST1, MICB, MID1, MILR1, MKX, MLC1, MMP17, MMP24, MMP9, MMRN2, MOB3B, MOB3C, MOCOS, MOG, MOGAT3, MPPED2, MPV17L, MPZL2, MPZL3, MRAP2, MRO, MST1R, MTARC1, MTARC2, MTMR7, MTTP, MUC3A, MUC4, MX1, MX2, MYBPC2, MYC, MYEOV, MYH14, MYH2, MYLIP, MYO5B, MYO5C, MYORG, MYOZ3, MYRFL, MYRIP, N4BP3, NALCN, NALF2, NANOG, NANOGP8, NAP1L3, NBEA, NBEAL2, NCCRP1, NCR3, NDRG2, NDUFAF7, NECTIN3, NEDD4L, NEIL1, NFATC2, NFE2L3, NFIB, NHLRC1, NHSL2, NIBAN1, NIPAL3, NLGN1, NLGN4X, NLGN4Y, NLN, NLRC5, NLRP12, NLRP2, NME3, NMI, NMNAT2, NMNAT3, NMRAL1, NMRK1, NMRK2, NOL4, NOS1, NOS2, NOVA2, NOXA1, NPAS1, NPDC1, NPEPL1, NPFFR2, NPHS1, NPIPA2, NPIPB15, NPR1, NPTX1, NPY1R, NPY2R, NR3C1, NR4A2, NRG3, NRK, NSUN7, NTS, NTSR1, NUDT7, NUP210, NUTM1, NUTM2F, NXPH1, OAS3, OAZ2, OCA2, OCIAD2, OCLN, OGDHL, OLFM2, ONECUT1, OPCML, OPLAH, OPTC, OR52A1, ORM2, OSBPL10, OSBPL3, OSCAR, OSTF1, OTUB2, OTX2, P2RX1, P2RX5, P2RY1, PACSIN1, PADI1, PADI2, PADI3, PAH, PAK1, PAK6, PALM2AKAP2, PAOX, PAPLN, PAPSS2, PAQR5, PARD6A, PARD6B, PARP12, PARP14, PARP15, PARP9, PARVG, PATJ, PAWR, PBX1, PBX3, PCBP3, PCDH1, PCDH11Y, PCDHB16, PCNX2, PDCD1, PDCD2L, PDE3A, PDE4B, PDE4C, PDE5A, PDGFA, PDGFB, PDGFD, PDK1, PDPN, PDZD2, PDZD4, PEAK1, PECAM1, PEX5L, PF4, PFKP, PGA4, PGBD5, PGGHG, PHC1, PHF11, PHLDA1, PHOX2A, PIEZO1, PIEZO2, PIK3CD, PIK3R5, PIK3R6, PIM2, PIP4P2, PIP5KL1, PIPOX, PITPNC1, PITPNM3, PKD1L2, PKDCC, PKP2, PLA2G4C, PLAAT1, PLAU, PLCB3, PLCH1, PLCL2, PLD5, PLEKHA2, PLEKHA6, PLEKHA7, PLEKHD1, PLEKHF1, PLEKHG4, PLEKHG6, PLLP, PLPP2, PLPPR1, PLPPR5, PLS1, PLSCR4, PLXDC2, PLXNA4, PMAIP1, PMEPA1, PNMA5, PNMT, PNPLA5, PODXL, POLR3G, POSTN, POU3F1, POU3F4, POU5F1, POU5F1B, POU6F1, PPARGC1B, PPM1B, PPM1N, PPP1R16B, PPP1R17, PPP1R1A, PPP1R1B, PPP1R35, PPP2R2B, PPP3CA, PPP4R4, PRAG1, PRDM14, PRDM16, PRELID3A, PRKAR1B, PRKCG, PRKCH, PRKCZ, PRLR, PRMT2IP, PRND, PRODH, PROKR1, PROKR2, PROM1, PROSER2, PRPH2, PRR15, PRR36, PRRG3, PRRG4, PRSS16, PRSS50, PRSS8, PSMB8, PSME1, PSORS1C2, PTCHD1, PTGDR, PTGER2, PTGES, PTGIS, PTPRN, PVALB, PYCARD, PYGM, PZP, RAB11FIP4, RAB13, RAB15, RAB17, RAB19, RAB25, RAB33A, RAB38, RAB3A, RAB3C, RAB3IL1, RAB42, RAB43, RABGAP1L, RALGPS1, RAMP2, RAP1GAP2, RAPGEF3, RARRES2, RASAL1, RASAL3, RASD2, RASEF, RASGRF2, RASGRP1, RASGRP2, RASSF10, RASSF2, RASSF7, RBFOX3, RBM46, RBM47, RBPMS, RBPMS2, RCN3, RELL2, REPS2, RERG, RFLNA, RFLNB, RGL3, RGS11, RGS7BP, RGS9, RHBDF2, RHBDL2, RHBG, RHOD, RHOH, RHPN1, RHPN2, RILP, RIMS2, RINL, RIPK4, RIPOR2, RIT2, RND1, RND2, RNF112, RNF135, RNF144B, RNF208, RNF212, RNF213, RNLS, ROR1, RORB, RPL22L1, RPL39L, RPP25, RRAGD, RRAS2, RTN4R, RTN4RL2, RUNDC3A, RUNX1T1, RYR2, S100A16, SACK1B, SACK1F, SACK1G, SAGE1, SAMD10, SAMD12, SAMHD1, SBK2, SCAMP5, SCARF1, SCG2, SCG3, SCGB3A2, SCN8A, SCNN1A, SCRT2, SCUBE1, SEC14L5, SEC24D, SEL1L3, SELENOV, SEMA3F, SEMA4A, SEMA5B, SEMA6B, SEMA6D, SEMG1, SEPHS1, SERPINA10, SERPINA11, SERPINE3, SERPINF2, SERTM1, SERTM2, SEZ6, SFRP1, SFRP2, SH2D2A, SH2D3A, SH3GL3, SHANK2, SHC3, SHFL, SHISA2, SHISA3, SHISA9, SHISAL1, SHISAL2B, SIGIRR, SIGLEC10, SIM1, SIT1, SIX2, SIX6, SKIL, SLA, SLA2, SLAIN1, SLC12A8, SLC13A4, SLC16A12, SLC17A7, SLC17A9, SLC19A3, SLC1A1, SLC22A15, SLC22A23, SLC22A3, SLC22A31, SLC22A5, SLC24A3, SLC25A19, SLC25A35, SLC27A2, SLC27A3, SLC27A6, SLC2A12, SLC33A2, SLC34A2, SLC37A1, SLC38A2, SLC38A4, SLC38A5, SLC39A14, SLC41A2, SLC44A1, SLC44A3, SLC44A4, SLC4A10, SLC51A, SLC52A3, SLC5A2, SLC5A5, SLC68A1, SLC6A11, SLC6A15, SLC7A3, SLC7A8, SLC9A7, SLC9C1, SLCO4A1, SLFN12, SLFN13, SLITRK3, SMAD7, SMIM10L2A, SMIM10L2B, SMIM24, SMPDL3B, SNCG, SNORC, SNTB1, SNTG1, SNTG2, SNURF, SOD3, SORL1, SOWAHB, SOWAHD, SOX2, SOX3, SP110, SPAAR, SPATA25, SPATA31C1, SPATS2L, SPI1, SPIB, SPIN2A, SPINT2, SPMIP5, SPRED3, SPSB3, SPTSSB, SRRM3, SSTR1, ST14, ST6GALNAC4, STAB1, STAMBPL1, STAT5A, STEAP3, STON2, STRC, STYK1, SUSD3, SVOPL, SYCP1, SYN1, SYN3, SYNDIG1, SYNE4, SYNGR2, SYNPO2, SYP, SYPL2, SYT12, SYT13, SYT14, SYT2, SYT3, SYT4, SYT6, TAC3, TACR3, TACSTD2, TAF4B, TAP2, TAPBP, TAT, TC2N, TCF7L1, TCF7L2, TCL1B, TDRD12, TDRKH, TEC, TENT5B, TERF1, TERT, TESC, TESMIN, TFCP2L1, TFE3, TFPI2, TGIF1, THBS4, THSD7A, THTPA, THY1, TICAM1, TINAGL1, TJP3, TKT, TLCD1, TLCD3B, TLDC2, TLE1, TLE2, TLE5, TM4SF18, TMBIM1, TMC1, TMC5, TMCO4, TMEM102, TMEM125, TMEM130, TMEM131L, TMEM132B, TMEM132D, TMEM132E, TMEM139, TMEM145, TMEM151A, TMEM178A, TMEM178B, TMEM184A, TMEM200A, TMEM255B, TMEM26, TMEM266, TMEM268, TMEM37, TMEM38A, TMEM51, TMEM52, TMEM63A, TMEM63C, TMEM82, TMSB4X, TMT1A, TNFRSF10A, TNFRSF1A, TNFRSF25, TNFRSF8, TNFSF11, TNFSF12, TNFSF15, TNK1, TNN, TNNI3, TNNT2, TOM1L1, TOR4A, TOX, TOX3, TP53, TPBGL, TPD52, TPMT, TPO, TRAF3IP2, TRERF1, TRIB3, TRIM15, TRIM22, TRIM24, TRIM38, TRIM54, TRIM69, TRIM72, TRIML2, TRNP1, TRPV6, TSHZ3, TSPAN33, TSTD1, TTC22, TTC39A, TTC9, TTLL12, TTLL6, TUBA4A, TUBB4A, TUNAR, TXLNG, TYSND1, UBALD1, UCMA, UGP2, UGT3A1, UNC13A, UNC5A, UNC5B, UNC5D, UNC93A, UNC93B1, UPK3B, USH1C, USHBP1, USP18, USP2, USP44, USP9X, VASH2, VAT1L, VAV1, VEPH1, VIL1, VIPR1, VLDLR, VSIG1, VSIG10, VSIG10L, VSNL1, VSTM1, VTCN1, VWA5A, VWC2, VWDE, WDR44, WIPF3, WNK2, WSCD1, WSCD2, XG, XYLT1, YBX2, ZBTB3, ZBTB32, ZBTB44, ZC3H12A, ZDHHC19, ZDHHC22, ZDHHC23, ZFHX2, ZFP42, ZFP92, ZIC5, ZMAT4, ZNF165, ZNF202, ZNF280A, ZNF296, ZNF488, ZNF512B, ZNF525, ZNF536, ZNF589, ZNF785, ZNF860, ZSCAN10

Column: elife-35786-supp1.xlsx-TF_signatures-upTF
Genes (170): AFF2, AFF3, ALX3, ALX4, ARNT2, ATF3, ATOH8, BACH2, BARX2, BNC1, CDX1, CDX2, DLX1, DLX4, DMRT2, EGR1, EGR2, EGR3, EN1, EN2, EOMES, EVX1, FOS, FOSL2, FOXA1, FOXB1, FOXC1, FOXC2, FOXF1, FOXF2, FOXL1, FOXS1, GLIS1, GLIS3, GRHL3, GSX1, HES2, HES4, HES6, HES7, HEY1, HEYL, HIVEP2, HIVEP3, HOPX, HOXA1, HOXA13, HOXA2, HOXA3, HOXA4, HOXA5, HOXA6, HOXA7, HOXA9, HOXB1, HOXB2, HOXB3, HOXB4, HOXB5, HOXB6, HOXB7, HOXB8, HOXB9, HOXC4, HOXC5, HOXC6, HOXC8, HOXC9, HOXD1, HOXD3, HOXD4, HOXD8, HOXD9, ID1, ID4, IKZF2, IRF8, IRX3, IRX5, JUNB, LBX1, LHX9, LMX1A, LMX1B, MAFA, MEF2C, MEIS1, MEIS2, MEIS3, MEOX1, MIXL1, MNX1, MSC, MSGN1, MSX1, MSX2, NKX3-1, NKX6-1, NOTO, NR2F1, NR2F2, NR5A2, OSR1, PAX2, PAX3, PAX5, PAX8, PKNOX2, PLAGL1, POU3F2, POU3F3, PRDM1, PRDM8, PROX1, PRRX1, PRRX2, RORA, RUNX2, RUNX3, RXRG, SALL1, SATB2, SHOX2, SIM2, SIX1, SMAD3, SMAD6, SNAI1, SNAI2, SP5, SP6, SP7, SP8, STAT4, TBX15, TBX3, TBX6, TBXT, TEAD3, TEF, TFAP2B, TFEC, TLX1, TNFAIP3, TRPS1, TSHZ1, TSHZ2, TWIST1, VAX2, ZBTB10, ZBTB16, ZBTB38, ZEB2, ZFHX3, ZFP30, ZHX1, ZIC1, ZIC3, ZIC4, ZNF132, ZNF25, ZNF436, ZNF441, ZNF446, ZNF528, ZNF540, ZNF584, ZNF683, ZNF704, ZNF831

Column: elife-35786-supp1.xlsx-TF_signatures-downTF
Genes (100): APOL2, ATOH7, BATF2, BCL11A, BCL11B, BCL6B, BHLHA15, BNC2, CEBPB, CERS4, CREB3L3, CSDC2, CTCFL, DBP, DMRT1, ELF3, EMX1, ERG, ESRRB, ETS1, ETS2, ETV1, ETV6, FLI1, FOXA3, FOXD3, FOXN3, FOXO1, FOXO6, FOXP4, GRHL1, GRHL2, HESX1, HMX2, HMX3, HNF4G, ID2, IKZF1, IKZF3, IRF2, IRF6, IRX2, IRX4, JARID2, KAT7, LHX5, LHX8, LZTS1, MAF, MESP2, MKX, MYC, N4BP3, NANOG, NFATC2, NFE2L3, NR3C1, NR4A2, ONECUT1, OTX2, PBX1, PBX3, PHOX2A, POU3F1, POU3F4, POU5F1, POU6F1, PRDM14, PRDM16, RORB, SCRT2, SIM1, SIX2, SIX6, SMAD7, SP110, SPI1, SPIB, STAT5A, TFCP2L1, TFE3, TGIF1, TP53, TRERF1, TSHZ3, YBX2, ZBTB3, ZBTB32, ZBTB44, ZFP42, ZIC5, ZNF165, ZNF202, ZNF296, ZNF512B, ZNF536, ZNF589, ZNF785, ZNF860, ZSCAN10

Column: elife-35786-fig5-data1.xlsx-5E-Unnamed_1
Caption: Raw data for Figure 5
Genes (7): ASCL1, DBH, GATA2, GATA3, PHOX2A, PHOX2B, TH

Column: elife-35786-supp4.xlsx-NMP-NC_D6_VS_NMPs-up-Unnamed_0
Caption: NC-specific transcription factor module was found to be expressed regardless of axial character (Figure **4**)  List of all genes up- and down-regulated in indicated NC populations and their progenitors
Genes (85): ABCG2, ADAM12, ARK2C, ASXL3, ATRNL1, BCAR3, BCHE, BOC, C3orf52, CCDC3, CDH6, CNTN4, COL11A2, DAAM2, DLC1, EDNRA, ENC1, EPS8, ERBB3, ETS1, EYA4, FLRT3, GAS7, GFRA1, GFRA2, GFRA3, GNG2, GREM1, GSTM3, HHIP, HOXA7, HOXB6, HOXB7, HOXB9, HOXC9, IGF2, IGFBP3, INSC, ITGA8, KCNE1, KCNK5, LPAR6, LSAMP, LYPD1, MEF2C, MGLL, MOXD1, MPZ, MUSTN1, NAV3, NDP, NGFR, NID1, NPR3, NR2F1, NR2F2, OSBPL10, PAX3, PLAT, PLK2, PLP1, PMP22, PRKD1, PTN, RFTN2, RHOB, RHOJ, RND3, SCRG1, SERPINB9, SNAI2, SOX10, SOX5, SPHK1, SULF1, TBX2, TFAP2A, TFAP2B, TRIM9, TSHZ2, TTYH1, UNC5C, ZBTB16, ZNF804A, ZSWIM6

Column: elife-35786-supp4.xlsx-NMP-NC_D6_VS_NMPs-down-Unnamed_0
Genes (85): ADAMTS19, APELA, ATP8A2, BCL11A, BST2, CABLES1, CD9, CDH10, CDH23, CLDN6, CNMD, CYP2S1, DAZL, DMKN, EPCAM, ESRP1, F2RL1, FABP3, FERMT1, FGF17, FST, FZD10, GALNT17, GBX2, GDPD2, GLDC, GRB14, HES3, HOXA1, HOXB1, HTR1D, IRS4, KIF5A, KLHL4, KRT18, KRT19, LARGE2, LRAT, LRRN1, LSR, MAL2, MANSC1, MBNL3, MFAP4, MIXL1, MYO5B, NKD1, NKX1-2, NMRK2, NMU, NRXN3, NTRK3, OLFM1, PAX2, PCSK1, PIPOX, PLA2G2A, PODXL, POU5F1, POU5F1B, PRICKLE1, PRKG1, PRMT8, PRSS8, RAB25, RGS6, RNF43, ROR2, SCGB3A2, SEL1L3, SEMA3E, SLC38A5, SLC7A8, SORL1, ST8SIA3, TBXT, TCN2, TRPM3, TSTD1, TUNAR, USP44, VAT1L, WNT5B, WNT8A, ZIC3

Column: elife-35786-supp4.xlsx-RA_D6_VS_D3_ANC-up-Unnamed_0
Genes (82): ABCA9, ADGRA2, AFF3, ALX1, ALX3, ANKH, BDKRB2, BGN, BHLHE40, CCDC60, CD68, COL11A2, CPED1, CSF1, CTSK, CYB5A, CYP26A1, DOCK10, DUSP6, ETS2, FAXDC2, FGD4, FGD5, FLI1, FNDC5, GABRB2, GBE1, GMFG, HOXA1, IGF2, IGFBP4, IL17RD, INSC, IRF2BPL, ITGA9, ITPR3, KITLG, LAPTM5, LGI4, LPAR6, LPL, MERTK, MOXD1, MYO7A, NELL1, NID1, NID2, NOS3, NR2F1, NR2F2, PDGFRA, PDZRN3, PHLDA1, PI15, PLAC8, PRICKLE1, RARB, RARG, RBMS3, RBP1, RFTN2, RGS10, S100B, SAT1, SCN4B, SERPINB1, SERPINB9, SERPINF1, SLC16A4, SLC30A4, SNAI1, SOX4, SPRY1, SPRY2, STC2, TBX2, TBX3, TGFBI, TXNIP, VSTM4, WNT5A, ZBTB16

Column: elife-35786-supp4.xlsx-RA_D6_VS_D3_ANC-down-Unnamed_0
Genes (85): ACTC1, ANK2, ARL4C, ASS1, BCL11A, BMP2, BMP4, BOC, C8orf34, CAPN6, CD9, CDH23, CDH9, CEMIP2, CHRDL1, CKMT1A, CLDN6, CNTN2, CNTNAP2, CTSV, CXADR, DAZL, DMBX1, DMKN, EHD2, EPHB1, FAM111B, FJX1, GABRB3, GLDC, GPX3, GREM1, ID2, IGFBP5, INA, KRT19, LCTL, LHX5, LIX1, LMO1, LMO3, LSR, LTBP1, MAP2, MYL9, NECTIN1, NMNAT2, NPY, NRIP3, OLFM1, OTX2, PAMR1, PAX2, PAX7, PCDH11X, PCYT1B, PDE1B, PIPOX, PKIA, PMEL, PODXL, PRSS8, RAB15, RMC1, SEMA3A, SEZ6, SHISA2, SLC6A8, SLC7A8, TAGLN, TEK, TENM4, TFAP2C, THBS1, TPBG, TRPM3, TSPAN2, TTC29, UCP2, VASH2, VAT1L, VSNL1, WNT4, ZIC3, ZIC5
